Paper: PMC6389977
Gene lists read by software from the paper's tables and supplementary files (Rummagene). Names were converted to human gene symbols, whatever the organism studied; row order is not kept.

Column: 41598_2019_Article_39157.nxml--Abbreviation
Caption: H, oxidative phosphorylation (cytochrome C oxidase) and glycolysis (aldolase B and glyceraldehyde-3-phosphate dehydrogenase) (Table **1**)  DENV2 NS3-interacting partners identified by the yeast two-hybrid screenA2MALDOBAP2A2APEHAPOHATICAZGP1CFBCYP2C8EIF6FBLN2FGBGAPDHGBASGUK1HPRMRPL24MT2AMT-CO2NFYCNIT2PHBSCRN2SERPINA3SERPINC1SIGIRRTFTUFM
Genes (28): HPR, MT2A, PHB1, AP2A2, FBLN2, SIGIRR, NIPSNAP2, FGB, SERPINA3, GAPDH, APOH, NFYC, SERPINC1, MT-CO2, CYP2C8, AZGP1, NIT2, SCRN2, ALDOB, CFB, TUFM, MRPL24, TF, GUK1, EIF6, A2M, ATIC, APEH
